Gene lists read by software from the paper's tables and supplementary files (Rummagene). Names were converted to human gene symbols, whatever the organism studied; row order is not kept.

Genes (5): AXIN2, COL11A1, MGAT5B, MPV17L, PCDH7
Column: 41598_2021_87091_MOESM1_ESM.docx-1-Gene
Caption: signaling in HCC cells, we employed 9 HCC cell lines listed in Supplemental Table **S1**  Supplementary Tables

Genes (6): APC, AXIN1, AXIN2, GAPDH, TNKS, TNKS2
Column: 41598_2021_87091_MOESM1_ESM.docx-2-Gene
Caption: signaling in HCC cells, we employed 9 HCC cell lines listed in Supplemental Table **S1**  Supplementary Tables

Paper: PMC8018973
